Paper: PMC9554742
Gene lists read by software from the paper's tables and supplementary files (Rummagene). Names were converted to human gene symbols, whatever the organism studied; row order is not kept.

Column: fgene-13-999132.nxml--Gene
Caption: SNPs had genetic variation in patients and were in compliance with the HWE equilibrium (**Table 2**)  Candidate gene and polymorphism listSCN9ACHRM25HT2AGR1N3AGR1N2BABCB1UGT1A9GABRA2rs567926rs11503014rs2555rs279827rs279836rs279863GABRA1rs2554rs2279020rs2290732GABRB2rs6556547rs1816071rs194072rs187269rs2561rs252944CYP11B2HSD11B1CYP11B1PRKCBADORA2AADRA2Ars1800544ADRA2BADRB2rs154CES1BCHECYP2C9rs1559CYP2C19CYP2D6CYP3A4PORCYP1A2CYP2B6CACNA1AKCNK2
Genes (26): ABCB1 ADORA2A ADRA2A ADRA2B ADRB2 BCHE CACNA1A CES1 CHRM2 CYP11B1 CYP11B2 CYP1A2 CYP2B6 CYP2C19 CYP2C9 CYP2D6 CYP3A4 GABRA1 GABRA2 GABRB2 HSD11B1 KCNK2 POR PRKCB SCN9A UGT1A9
